Source: Rummagene, which extracts columns of genes from supplementary tables. Genes are given as human symbols even where the study used another organism, and not in the table's order.

Genes (16): CALN1, SNTG1, MEIS1, HOXC13, ZIC4, TBX15, ANK2, ONECUT2, FGF12, PCDHGA4, MGAT4A, HOXD3, ANO10, SSTR1, CACNA1E, FCRL1
Column: 13148_2026_2198_MOESM1_ESM.docx-2-Gene

Paper: PMC13700323
